Paper: PMC11735110 (part 4 of 4)
Source: Rummagene, which extracts columns of genes from supplementary tables. Genes are given as human symbols even where the study used another organism, and not in the table's order.

Column: jci-135-183219-s077.xlsx-A_Psoriasis_shared_DEGs-Unnamed_33
Genes (788): TPPP, SLC6A14, ENTPD7, FAM110C, PTGS1, TXNIP, LRP8, PTPRS, VEGFA, EPHB2, MTURN, LRP4, GPC1, NOCT, ACACB, SOCS3, DNASE1L3, IL20, MANSC1, DMBX1, TPBG, IFIH1, KPNA3, CIITA, TRAPPC6A, VWF, MMP9, TMPO, RAC2, CD3G, SRGN, ACTN1, ECHDC1, POU6F1, SMPD3, SPNS2, GBP1, OLR1, PER3, ISM1, FOS, SPTLC2, CD24, DST, MACO1, CD84, SYTL1, SLC4A8, ARHGEF26, CLCA2, WIF1, NUDT4, CLDN23, RAB10, CNNM4, FMO5, DENND1B, MXD1, LSS, SGSM2, HSPH1, GHITM, RAPGEFL1, EZH1, C1QBP, CDC42BPG, GSTM2, COXFA4, ITGB2, HSPA14, TRPV4, KLC3, KRT77, RORC, EGFL6, GART, MXD4, IGSF6, ERO1A, CKMT1B, ABCE1, MTCL2, NT5C3A, P2RX7, CLEC3B, LGALS3BP, NFIC, CXCR4, CELSR1, P4HB, JADE1, PIK3CG, CHAC1, TMEM8B, NCKAP1L, ANO8, ITK, KLK6, UAP1, PIK3R5, GALNT6, FGFRL1, CYBB, SLC30A2, CCNG1, ZBP1, MAPRE3, EPHX3, FREM2, SLC4A7, GLMN, SULT2B1, MPHOSPH6, FAM162A, CTLA4, AKR1B10, PITX1, SGPP2, AOAH, IRX1, HS3ST1, LCE3B, LCK, FASLG, MATN2, LGR6, PRKN, TLR8, FGFBP1, CHST2, TAOK1, PHLDA1, NT5C2, RGMB, CAMK2A, BCAR3, CYCS, HMGCS2, TXNDC17, CRIP2, VASH1, SH3BGRL3, GPAT3, NCF2, CDC50B, IL4R, FGR, FLYWCH1, EPGN, DOCK2, MYH14, GGCT, SKIL, CALCRL, EIF5, CA3, SYK, PRLR, CD80, ATP11B, CTSC, GYG1, OLFM1, RHOH, ALOX15B, UGCG, ZNF862, SLC15A1, TNC, KRT24, GLI3, IL36G, KRT73, SDR16C5, LRRC59, DKK4, DEFB4A, CCT5, CRYAB, PPFIA3, LTBP1, TYROBP, SLC2A3, NAV3, MAP4K4, SLC16A9, NEUROD2, IL6ST, VCAM1, FABP5, TNFRSF9, PLAUR, SLC13A3, HSD17B2, IL10RA, SPRR1A, B2M, EVI2B, BBS2, CD36, NEURL1B, BOC, GAL3ST4, IFITM1, KCTD17, EFHD2, BMP2K, STK17B, NAMPT, C1R, MYADM, PON2, FZD2, LGR5, GALNT1, SLFN12L, FMNL2, HM13, SLC43A1, ATP1A2, RAB5A, CXCL1, KANK4, FHOD3, AHCY, PDIA6, PLSCR1, SPTSSB, HMGCS1, IL7R, CSTA, FAM117A, SKAP1, PTX3, TMEM86A, PSORS1C2, F3, XKRX, ESYT3, GSTO1, SLC16A1, PTTG1, ANXA3, SYNE1, SPRR2A, GGA2, RUNX1, PNPLA8, CSGALNACT1, CST7, SORBS1, ELOVL1, CCR7, PLGRKT, SLC22A17, IKZF3, THRA, MPZL2, VMP1, PLCXD1, GPR171, CERS3, ATP12A, KRT71, IL18RAP, EPOP, CSF3R, PLA2G7, SLAMF6, CAMSAP3, MALT1, STAT4, KRT15, PIDD1, SNCG, ZDHHC13, PLA2G4D, PCDH18, DACT2, SEL1L3, CEP68, CYTIP, COL4A5, KCNA3, PLEKHH1, PLIN5, NR4A3, DDHD1, EPHA2, CCR5, SELL, CYP2W1, NIPA2, MTMR11, EFNB2, LAP3, HOMER1, LYN, SOX9, TFEC, XDH, BNIP3, CDHR1, UNC5B, SYPL1, MS4A7, CYP7B1, BEST2, HSPE1, ENG, PRELID1, SNX20, WFDC3, ZDHHC21, CEMIP, GLIPR1, TSPYL2, EIF2S1, ANO1, C3, LEPROTL1, CLDN8, PITPNC1, PSMA7, TMEM165, BLOC1S2, B3GALT5, HS3ST6, MCAM, GAS6, MSMO1, GPR183, UBE2F, ANKH, HEXB, GDPD3, SELPLG, CD2, PPP1R16B, CD69, ALDH3A2, TPD52L1, ODC1, SLC31A1, C1S, BTC, STAT1, TMPRSS4, NABP1, RIPOR3, CYB5R3, IDE, ITGA4, UQCR10, TMED7, DOCK11, HLF, MT4, GMFB, CA13, STAT3, ELOVL4, ARHGEF10, FSCN1, MAMDC2, SLC11A1, SPOCK2, KRT16, GPR65, CDH3, CORO1A, PICALM, CXCL3, TEF, XPC, LAT2, HSPA2, DNM1L, TNFRSF1B, IL36RN, METRN, MYO1F, RFX2, HELZ2, PRF1, SNX10, AREG, CYP4B1, ABCD2, HIF1A, EDN2, EFEMP1, KYAT3, ERCC6L, ST3GAL1, IFITM3, GOT2, SH2B3, BCL2A1, HAVCR2, COBL, CLDN16, RALB, COX5A, PLAT, SHROOM2, SCARA5, RAB31, CD3D, SDHD, COCH, CBX2, KRT6A, IGF1R, EEF2K, RGS1, IL21R, UQCRQ, GABRA4, ZNF704, TMPRSS11A, CD83, SERPINB7, COMMD8, CMTR2, VNN1, CARHSP1, CTPS1, HMGB3, ELOVL5, MPZL1, CALM1, CD53, IER3IP1, CREG1, RDH16, HLA-DRA, DRC3, AACS, P2RY10, PRICKLE2, HBEGF, CCDC71L, PPA1, GNPNAT1, CD177, AGFG2, DDIAS, ALDH5A1, HIGD1A, CNFN, BAK1, TIMM8B, LFNG, HSPA8, TICRR, PLA2G4E, RELL1, PITPNM3, CCDC127, IL36A, IL23A, ANKRD35, LYPD6B, MLKL, ITGAL, KRT25, ITPR1, DEFB1, ADCY6, IL1RN, PI15, FUT2, NPM1, SELENBP1, SLC27A1, ITPKB, NPY1R, FA2H, CSPG4, ENTPD1, PON3, CLDN12, OSBPL5, SLC22A5, SLC30A1, SERPINA12, CMAS, OSMR, HLA-DQA1, CXCL9, APOL2, PLCXD2, CD74, ETHE1, PTCH1, CXCL12, MAPT, ATP5PB, ZNF273, TWF1, PGK1, HLA-DRB1, PLBD1, DLG2, ANKRD22, CD48, DBF4, ME1, ITPR3, CTSB, TMPRSS11E, CAP1, HRNR, TNFSF14, PCSK6, GUCY1A1, COTL1, SPIRE1, CKB, HSPA4, CXCL11, SERP1, CASP4, HAS3, SAMSN1, MYO1B, SGSM1, MYCN, RCSD1, FOSL1, GZMB, HDAC5, LAPTM5, GOT1, S100A8, ACER3, TCEA3, CXCL16, B3GNT5, SPRR1B, GDA, OSTC, ZNF652, EIF4EBP1, SLCO2B1, TRAF3IP3, APOE, YOD1, FAM43A, DUSP6, FLT1, GPR15, CCR1, LTB, NSDHL, PSAPL1, CYP1A1, SASH3, MINPP1, AKR1B15, NOL3, PHYHIP, GLI2, IGFBP5, CD93, CLEC7A, PDZD2, ACSL5, GJA3, D2HGDH, KRT31, IKZF1, CD28, DPYD, EDA, ARHGDIB, SLC16A3, ST8SIA4, TM9SF3, MEF2D, ARVCF, ACTR2, CPXM1, ILF2, TMEM176A, DDX21, NTF4, CD47, SLC6A2, OSM, CCT6A, ACAT2, ETS1, SYNGR1, PLEK, ADAM12, INHBB, BMPR1B, HCLS1, S100A11, ZFAND5, GSTA3, MEFV, CD86, FMNL3, ELOVL7, NLRC3, PGAM1, CGNL1, TIMM17A, CCT2, ARLN, PTGER3, GJC2, KIF2A, TREX2, PAIP2B, CILP, ID4, TLR2, INHBA, OAS3, BMAL2, CXCR6, BZW1, SCO2, KIF1A, GJB2, BST2, SH3TC2, ARG1, NOP53, PIK3C2G, SUSD4, CD4, DDR1, DNAJB2, RAB1A, PARP14, PANX1, DMD, CD6, OLFM2, KRT75, ELF3, RAB11A, NUS1, SNRPG, HSD17B12, TCF7L2, CRISPLD2, CSF2RB, ACTR3, PRSS22, KLK13, SPRR3, ADGRL3, JAK3, EHF, CKAP4, ITGA1, CAB39L, LMAN1, BRD3, HCK, USP2, RAP2A, GPT, CAPZA1, LRRC20, FHL1, ICOS, ICAM1, PTPN21, ADAP2, PUS7L, PDLIM4, MOSPD1, CD37, SLC46A2, LPXN, CSF2RA, MYOM2, RLIG1, GRIP1, IRF8, FYB1, LDHA, EPSTI1, LCP1, STEAP4, DDB2, ATP1B1, CES4A, CLTC, DIO2, CYBRD1, PIGA, ELK3, WASHC4, NFIX, DDX52, SLAMF8, PLEKHA2, SMOX, PALM, CD5, SLA, TMEM176B, RTN4RL1, MAP3K5, CXCR2, TOM1L2, PPP1R2, FGD3, SLPI, TUBB6, YME1L1, SPOPL, LTBP4, SH2D4A, LCP2, OTUD7A, AHNAK2, CYTH4, JCHAIN, GLUL, METTL9, KBTBD11, LIPG, TGM6, ENO1, HMGCR, COQ8A, SLC40A1, GK, PODXL, NIPAL4, CPA4, NOS1, PLOD2, TGM1, GJB6, PLXNA2, ZC3H12A, PTPN22, CD247, PRR12, DBP, MARCKS, SAMHD1, SERPINB1, F2R, BACH2, WFDC2, TGFBR1, RAN, CAMK4, MAPK6, MALL, CD3E, FXYD3, VAV1, GOLT1B, SNX6, EPHB6, PPP4R1, FBXO45, MYCL, GAN, DCAF4, SOX6, CTSS, TPI1, SPRR2D, LAMC2, PTPRC, METAP1, ADAMTS4, ACSBG1, VRK2, LDHB, TNFAIP2, IL13RA1, CD274, UPP1, TMEM132A

Column: jci-135-183219-s077.xlsx-A_Psoriasis_shared_DEGs-Unnamed_37
Genes (376): PUS7L, CYP4F22, B2M, KIAA1549L, CTLA4, UPP1, IFI16, TCEA3, SRGN, ELF3, LTB, ITGB2, TRABD2B, ADAMTSL3, ICAM1, ITK, TMSB10, AKR1B15, AQP7, WFDC3, LGR6, LCK, PLEKHN1, IL18RAP, CXCL11, KRT15, PTPN21, PTGES3, USP6NL, GCH1, AIM2, HIF1A, EPOP, RPL22L1, SMO, TEF, CXCL10, ATP11B, SLAMF6, SACS, ELOVL4, ST6GALNAC2, CXCL1, OTUD7A, PIK3R5, AHNAK2, MPZL2, PRLR, OSM, DDX52, SLC6A2, COL16A1, MATN2, DOK3, PGAM1, LCP2, TWF1, CNTNAP2, FMO5, CXCL16, LCN2, RGS1, RALB, SRPRB, GAS6, SRGAP2, ST8SIA4, CXCL13, EFHD2, NPY1R, D2HGDH, CCR7, ID4, PTX3, CASP4, SLC11A1, CDHR1, OSMR, EDN2, RGMB, JCHAIN, CXCL9, HSPA12A, HERC6, NPM1, SYTL1, TNFAIP2, DAAM2, CORO1A, DIO2, FBXO17, TOP1, PNPLA8, SLC46A2, NID2, VMP1, BMAL2, CD2, ACSL5, LAPTM5, LONRF1, CSPG4, C1QB, IL13RA1, CRYL1, GDA, EFNB2, ENTPD1, CKB, ACSF2, MYO7A, PPOX, NRIP1, TMEM176B, HPGD, WHRN, WIF1, ISM1, B3GALT5, SLC18B1, EPN2, IQGAP2, FZD8, EDA, PICALM, TMEM132A, SLC4A7, ENHO, TENM4, STK17B, NLRC3, SLC39A8, CD6, SOX9, ABCE1, SCO2, CLSPN, CDH3, FOSL1, SLA, PDSS1, CDC50B, ZNF471, CBX2, SYK, PLA2G6, LAP3, SOCS3, GBP1, MTCL2, GDPD2, FGFBP1, EMX2, ERO1A, ICOS, CYP7B1, CES4A, MAPK8IP1, HLF, FGD3, CLSTN2, GOT2, ZNF703, EMILIN2, RASGRP3, UGCG, SNX10, GALNT6, SNX20, ZNF862, MANSC1, ZC3H12A, NFIC, CTSB, LPXN, SNRPE, ATP13A3, EIF4E, STAT3, XDH, FYB1, PRRX1, RSPO1, CTSZ, PSAPL1, SLCO2B1, TNK2, SEMA3D, PTPRS, SYNGR1, CA9, CACNB4, GZMB, SAMSN1, TXNDC17, SELL, FREM2, ARHGEF40, NT5C2, IFITM1, CD163, IRF8, PANX1, SLFN12L, GABRA4, PLEK, ACSBG1, PIGA, ATP6V1A, RAB27A, ILF2, CCDC71L, HIGD1A, SKIL, JPH2, PRELID1, ZNF518B, PIK3C2G, LSAMP, FLT1, EFR3B, CD8A, CALCRL, LRP8, GJA3, RHOH, PCDH18, PHLDB1, DENND1B, FZD2, RORC, OCA2, GPR65, MMP19, STAT4, JAK3, DYRK3, SH3TC2, GLI3, SNRPG, ETS1, ELOVL5, CD69, G0S2, THRA, RAN, MAP3K5, SLC22A17, ANXA3, SLPI, FASLG, SYNE1, DNAH11, SAMHD1, BST2, CLCN3, CYB5R3, HSD17B2, SGSM2, PGK1, TNFRSF1B, KANK4, TMED5, SRM, P4HTM, IL7R, IFITM3, TOM1L2, COXFA4L3, ABCC1, TMEM86A, MOB4, SPRR1B, CGNL1, CXCR4, PYCR1, SELE, BCAR3, PSMA3, APOL2, HAVCR2, ATP1B1, TRAF3IP3, BLOC1S2, CDON, RNF11, TUBB6, CSF2RB, MARCKS, KBTBD11, IDH3A, TMEM176A, MEGF6, KCNC4, RTN4RL1, CCL5, CTSF, PDCD1, PTPN22, GPC3, CYTIP, ALDH5A1, ADGRL2, HBEGF, CD36, RAPGEFL1, FOS, EIF4EBP1, UBA6, DKK3, TM9SF3, ZNF704, PPP4R1, HSPA4, CTSS, DTX3L, CYP2W1, TIMP3, SLC43A2, HSPA2, MALT1, LSS, LDHB, HPCAL1, PGM2, IL10RA, ACTR2, SLC2A3, GPR171, ANKH, COCH, SMOX, DCAF4, EGFL6, COL4A5, SLC1A2, ZFAND5, FAM162A, NUS1, CD47, C1QA, TMEM8B, CLDN12, VEGFA, LPIN2, FLYWCH1, SLC40A1, CA13, SLC22A5, CPA3, PRICKLE2, TRPV4, PER3, LRRC20, IGFBP5, SCYL2, P2RY10, NUPR1, STAT1, PTPRC, VCAM1, CD80, IL4R, FHOD3, RASSF4, WASHC4, TCTN2, SH2D4A, CH25H, DUSP6, PSMA1, PHYHIP, UAP1, EPGN, TMEM116, IKZF1

Column: jci-135-183219-s077.xlsx-A_Psoriasis_shared_DEGs-Unnamed_41
Genes (609): GMFB, GPR183, NOCT, RAP2B, ITPR3, CSF2RA, COL4A5, MS4A7, PLA2G6, TSPOAP1, ELL2, GSDMA, SLC13A3, SYK, LGR6, GLI3, NBL1, RDH16, NPY1R, PPP4R1, THY1, ERO1A, NT5C3A, IFITM1, ZBTB4, CCL4, IL2RA, GATA3, CDC50A, PARP14, PRSS22, AKIRIN2, JADE1, MAOB, ELOVL5, SLC43A1, STAT3, RAB31, ZNF770, SLC30A1, ATP11B, PLAU, FXYD6, MALL, DBP, UGCG, DDIAS, CABLES1, CEP55, PODXL, RAP1GDS1, P4HTM, PLA2G4E, CNIH1, MXD4, TUBB6, FLYWCH1, LCE3B, ABCC3, SERPINB1, SOCS3, WNK2, ATP13A4, SEC23B, PPARD, ITGA1, CD47, BRD3, CROCC, ICOS, GALNT16, GAS6, IL17RE, FMNL2, SLC4A8, GFOD2, CA13, FAM110C, KRT73, CD14, ATXN10, TTK, EPPK1, FOS, ARL5B, SKIL, ADCY6, HAS3, PELI2, SYNGR1, IL1R2, SRGAP2, TSLIG3A, SLC41A1, MTHFD2, PRRC2B, CXCL12, TEF, FABP5, PNPLA8, ACOT7, IL34, HMGCR, ZNF518B, PRKCQ, CCNB1, MCF2L, ACP7, RBBP6, ADAMTS4, SOD3, C1S, OSTC, GSTO1, CDHR1, MSMO1, ELF5, SGPP2, FBXO17, P4HB, CD24, SLC5A1, MATN2, EIF4EBP1, SFXN3, AFAP1L2, HDAC5, RELL1, CERS3, NLRX1, MFSD2A, C3, CLCN3, NUDT4, SPRR2A, SLC4A7, RDH12, EDIL3, RAP2C, SPRR1A, BMP2K, CDK5R1, SERP1, PHYHIP, RGMB, IL31RA, SOX5, CPA4, VMP1, IFIT1, CLCA2, HERC6, LEPR, NFIX, MCM6, PLBD1, LIPG, WFDC2, PAX9, FAM43A, IL17A, SULF2, RAB11FIP3, COL17A1, IDE, B2M, GZMA, ASAP3, CYP24A1, ALAS1, HLA-DRB1, TSC22D3, POU6F1, GRIP1, ISM1, CHL1, SLC60A1, PGD, IDI1, APBA1, HSPA12A, ARHGEF10, TFG, SPOPL, HLA-DQA1, LYPD1, LRP8, PUS7L, TGM3, CNTFR, SQOR, FAM117A, CD247, PNO1, CALML3, PDZD2, FBXO45, S100A9, ARHGAP25, TGFBR1, UBE2F, TPPP, AHCY, KLK13, UGT3A2, GDPD2, WHRN, KLK6, GGA2, MYO1B, HLF, FBLN1, SLC16A1, SLC28A3, FOXRED2, SLC7A11, GSTM3, HSPA2, HMGCS1, XDH, FGR, TWF1, RUNX1, AIM2, CD74, CYB5R3, PTTG1, ATP6V1A, UNC5B, KLF9, GBA1, CELSR1, CMTM6, HSPA5, ARHGEF5, DYRK3, TMPO, SCD, SHF, DUSP16, PI15, TMEM86A, RAI14, CKAP4, LPIN2, FMO5, BCAS3, CASK, SAMHD1, TMEM132A, ACP5, SUN1, CYTIP, NCAM1, GOT2, BTBD3, CYCS, ARVCF, MYCN, SEMA4G, SCEL, SNTB1, ZDHHC13, MAPK6, IFITM3, CAMSAP3, XBP1, COL16A1, PHLDB1, TAF13, NFE2L3, EHF, ATP6V1B2, SEC24D, USP18, SQLE, KRT16, TENM4, QSOX1, GCH1, METAP1, CAPZA1, PRDM1, CWH43, TGFA, LRRN3, PAIP2B, CLEC3B, ATP6AP2, NUP210, SDC4, PRODH, MAP3K5, CDON, TBC1D8, ABHD17C, ZFAND5, ITK, GREM2, SLC25A5, KCNMB4, NFIC, FGFBP1, MAP1LC3B, ANXA1, PLEKHA2, TIPRL, CSPG4, PLA2G4D, HIF1A, ALDH1A3, TMPRSS11A, PER2, TMEM167A, PLXNA3, NUS1, TNS4, HSPH1, CLPX, AOAH, LPCAT4, GNPNAT1, BIRC5, ZNF862, MMP9, IL36A, SORBS3, EPGN, GPRIN3, CHST2, SFXN1, CCDC71L, HMGCS2, GK, CYP4B1, CRIP1, CYP4F22, GJB6, ARF4, PLCXD1, ADRB2, MAP4K4, SERPINB11, HBEGF, USP14, SOX6, ITPKB, BTC, MFSD1, ZNF652, HSD17B2, MPZL2, DMTN, STEAP1, SIPA1L3, CLDN12, H6PD, MTPN, RND1, TRMT6, CNTN2, SLC15A1, VEGFA, WEE1, KLK10, POLR3G, KNDC1, ENDOU, NABP1, RASGRP1, LCN2, FSCN1, XKRX, ENTPD7, WFDC12, ATP2B2, IL6ST, TPBG, RAB11A, HSPA13, ARRDC3, ABCG4, TACC2, NISCH, IL21R, RAB5A, HSPA14, NAA15, SOX7, IFIH1, GPX3, RAB3B, KRT24, SLCO3A1, SRMS, CAB39L, PDCD1, RHOB, SNX6, DNAH11, UBE2G1, PPA1, TXNDC9, TDP2, PPP1CB, ATP13A3, PRKN, ELF3, ARHGEF28, CCNE1, SPP1, RNF149, PAPSS2, WLS, VRK2, NAV3, ELOVL7, GM2A, LSS, CSTB, BCAT1, PSORS1C2, AHNAK2, TOP1, SLPI, NKG7, WFDC3, S100A8, ATP1B1, ARHGEF26, RNASE6, CLDN23, SYNE1, CD96, TMEM45B, PRSS23, YWHAQ, CREG1, CMPK1, HM13, RGS20, TPPP3, DENR, KRT71, SCYL2, CDC20, TXNDC17, PRRX1, RTN4RL1, SDR9C7, ADAM12, IL4I1, SYNE2, SRGN, PRSS27, CACNB4, SKA2, FGD3, TTC9, TREX2, XPOT, FLT1, KRT6B, CYP7B1, TOM1L2, PRLR, NSDHL, MTMR11, CXCR2, CMAS, HK2, TGFBR3, FHOD3, MXD1, PKD1, SOX10, GART, EREG, SORBS1, PITX1, TXNIP, TTC39A, MCC, PHLDA1, ADAMTSL3, CALR, AKR1B15, PTPN21, AACS, SPIRE1, BZW1, RALB, MEF2D, CLSTN2, KIF20B, GCLM, P2RY13, SCIN, IER3IP1, C1QTNF7, ELK3, ITM2A, FAM3D, TMEM176A, LAMA5, PLEK, ARG1, PRF1, ITGAL, GPC1, DBF4, OSMR, SMOX, G6PD, JAG2, RAC2, PER3, CD83, IL15, AGPAT5, CCN5, SPRR2D, DCBLD1, RBM47, CALM2, SUSD2, DLGAP5, SEMA3D, THBS3, SAA1, GPR65, CD86, SLC25A27, SLC31A1, TRAM1, SPATA6L, COTL1, GJA1, LEPROTL1, CCL3, GALNT15, BCL2A1, ACADL, WSCD1, GJB2, DDB2, KIF11, ATP5F1C, F2R, PPP6C, TRPM6, COBL, CYP1A1, NOS2, GPC3, ALOX15B, CYBB, TNFAIP2, NETO2, PITPNM3, DDX21, TMPRSS11E, ACER3, SLCO2B1, TUBB2A, BOC, S100A16, SPTLC2, ZBTB16, MARCKS, CDH3, GALNT6, ZC3H12A, ANKRD35, KCNC4, DST, PLAUR, STARD4, VNN1, CSGALNACT1, GGH, CCNF, CALCRL, TXNRD1, IL36RN, WASHC4, KRT15, CEMIP, CBX7, PLAT, CCNA2, DSC2, HPGD, CXCL1, SLC6A2, HS3ST6, IFI27, ARHGDIB, SPRR1B, CPEB4, KRT6A, FAM162A, CTSC, PPIF, CRLF1, SNRPF, SGSM1, RAB38, TAOK1

Column: jci-135-183219-s077.xlsx-A_Psoriasis_shared_DEGs-Unnamed_45
Genes (246): ZBTB16, IL7R, HAS3, CSF3R, PLCXD1, SYK, HS3ST3A1, TMPRSS11F, RGMB, CAMK2A, LPXN, SOST, SGO2, PANX1, SCARA5, IGF1R, MCC, EIF2AK2, PIK3CG, CACNA1H, TMED5, SRGN, MINPP1, LAT2, MPZL2, ATP1A2, DMD, LAMC2, LPIN2, SORBS1, CEP68, GK, SFXN1, YME1L1, KYNU, HIF1A, KRT6A, S100A8, DZIP1L, KLF9, RBM47, LAPTM5, ODC1, UBE2F, SLC26A4, NAA15, BMP2K, BCL2A1, ENDOU, SEC23B, MFSD1, ERO1A, TOGARAM2, CYP4B1, ENTPD7, NDUFC1, PARP9, SLAMF6, JADE1, RRM2, TNFRSF10B, HSD17B2, PRLR, GOLT1B, HCK, FGFBP1, DDIAS, TNFRSF21, PITX1, CYB5R3, TMEM167A, MME, LYPD6B, TIMP3, CD274, PRF1, CXCL1, GZMB, ACTR2, TMPRSS11A, MOB4, IL34, GMFG, SFRP1, EPHX3, AKR1B15, NMI, PSMA1, SLC2A4, RAP2A, CKAP4, IL10RA, CHIC2, GOT2, PITPNC1, METTL9, TTC9, RAP2B, GLUL, ME1, ATP11B, PTPRC, IFI27, SLC2A3, YOD1, GABBR1, TPPP3, DDX52, CSF2RB, PPP4R1, GALNT6, SAXO4, GPC1, COXFA4, PTPRE, VCAM1, ISM1, CDHR1, WFDC12, HERC6, GPR183, GSTO1, PLA2G4D, TUBA1C, PGLYRP2, ACACB, EVI2A, ADAMDEC1, CHCHD2, SQLE, GLI2, KPNA3, ARHGDIB, AP2S1, SH2D4A, AACS, SRPRB, B3GALT5, TUBB6, ARG1, FUT2, PRKCH, CD14, CD53, TXNL1, SAMHD1, SKIL, PPIB, IGSF9B, OBSL1, ARG2, SLC40A1, EGFL6, ARLN, SLC27A1, CNIH1, ZFAND5, UBE2E1, FAM234B, GCOM1, FAM43A, CSPG4, PLPP2, TLR8, EIF4EBP1, CA3, ITPKB, BZW1, ZC3H12A, FSCN1, SLC7A11, PPARD, ASAP3, KLK13, TREX2, DNMBP, ABCD2, SASH3, CSTA, SEMA4G, IL4R, PTP4A2, ADGRB1, RBBP6, ZNF358, CXCR4, SLC31A1, FAM162A, GJB2, PAIP2B, EFEMP1, SERPINB7, CORO1A, SPRR2D, NABP1, PTTG1, SLAMF1, FAM3D, PTPN21, ENO1, HK2, GPRIN3, LRP2BP, TMEM45B, PSMC6, TICRR, SDHD, HMGCS1, CALM2, LCE3B, AIF1, STAT1, NGEF, FGR, CXCL13, NCKAP1L, CYP7B1, CD24, COX7C, TSLIG3A, RASGRP3, SH3TC2, CD48, SOCS3, PUS7L, IRF8, MAPK6, BAK1, LRRC20, TLR1, PPP1CC, CNOT6, FBXO17, TNFSF10, DEFB1, PLAA, ZFAND6, GJA1, CXCL11, KRT77, TMPRSS11E, CBX3, CD47, TMEM176A, FCGR1A, CARHSP1

Column: jci-135-183219-s077.xlsx-A_Psoriasis_shared_DEGs-Unnamed_49
Genes (1093): CAMK4, SELL, COXFA4L3, LAMTOR4, NRP2, SPNS2, FAM3D, BCAT1, MAPT, DOK3, CYBRD1, ZNF717, PLSCR1, GATA3, C1R, IL36RN, CA3, HCLS1, P2RY10, ACTR3, NIPAL4, PHACTR3, CD24, SLC4A8, ACER3, GPR171, NCKAP1L, KRT77, ZBTB4, CEP68, CSF3R, STARD4, PON2, PLLP, CCR5, KRT25, THRA, MYO1G, DNM1L, PER3, ENO1, TRPV4, GTF3C6, DAD1, SRGAP2, HBEGF, CORO6, CXCL16, SNX33, RNF44, CYP4B1, DSCAM, STIL, SFXN1, TICRR, TNIP1, MAP1LC3B, LYPLA1, B3GALT5, SELE, VCAM1, COL17A1, DIO2, LAT2, UBE2F, CASK, APBB1IP, SYNPO2, CRCT1, PELI1, CKMT1B, ZBP1, COMMD8, AHDC1, ZNF770, TMPRSS11F, MS4A6A, NOS1, IFIH1, SLC4A7, S100A9, C12orf75, SLAMF8, STK17B, HTR7, MPZL2, ACOT7, RASGRP1, ANKRD33B, TIMP3, ENTPD7, WFDC3, CXCL11, COBL, MYOM1, GMFG, SPRR2D, RAB11A, SERPINB1, MYO15B, IL17A, FXYD5, F3, CD69, SLC25A27, TG, CD2, CLSTN2, PELI2, PAIP2B, TCAF2, KCNA3, ITPKB, NMI, CCL4, CYP7B1, RORC, SPOCK2, SLC60A1, XPC, IL7R, PLCH2, CSPG4, RAB31, CEMIP, GMFB, CACNA1H, WLS, CHST1, ZNF445, UQCR10, ZNF704, MTCL2, GLMN, GUCY1A2, AIM2, SULF2, ITK, CD8A, MYO1F, ZDHHC8, CASP7, JAK3, JPH2, LONRF1, ZNF606, HAVCR2, ATP11B, EDA, TREM1, ST8SIA4, PDZD4, ID4, ZC3H12A, PTPRC, BBS2, PALD1, PDK4, CLSPN, BTBD3, SAMD8, CCL5, FHL1, ADAM33, SCIN, IFNGR1, LRP8, EEF2K, CSF2, RSPO1, CKAP4, TACC2, POU3F1, PDLIM4, ABCG4, IFIT1, ALAS1, TLR1, GPRIN3, IRF8, NID2, CPXM1, RAB38, PLEKHA2, LCP1, ZNF703, H6PD, APOL3, EMILIN2, SEL1L3, AKR1B15, SLC5A1, MCOLN2, IL4R, FBXO45, MCAM, APOD, DDX21, CLCN3, SYT17, CXCL10, FMNL1, FAM131A, PKD1, ITPR1, PTX3, CD28, PGK1, YME1L1, PLXNA3, SNRPG, RHOH, RGL3, NISCH, HOMER1, CXCR4, FCHSD1, KRT6B, SOX9, DMTN, GZMA, FA2H, MOB4, CPEB4, CNFN, RBM47, HLF, AP2S1, ZFAND6, CLEC3B, CXCL3, PLAUR, XKRX, CTSF, FGL2, WFDC2, IL23A, CXCR2, SIDT1, LTBP4, TMC6, LAIR1, PLXNA2, CD6, TMPRSS11A, FLT1, HMGCS2, PIK3CG, CRISPLD2, ACP5, ITGAL, MRPL15, TGM1, MANSC1, CLEC7A, SPTLC2, NUS1, CCR1, CLEC5A, DST, COTL1, STRC, NDC1, GBP1, NYNRIN, SORBS1, WNT5A, PRSS22, LAMA5, MALL, LCE3B, ATP1A2, ELOVL5, ARL5B, COL4A1, ATP13A3, BIRC5, VRK2, ORAI1, RBBP6, PLEK, SEC11C, OVGP1, NRAP, PTCH1, CRYL1, SYNE1, MTURN, SPRY4, LBP, RETREG1, TNFRSF10B, GPAT3, ST6GALNAC2, CCL20, PSMA1, SGPP2, PRR12, GHITM, ATP5MG, KLK13, ANKRD22, HCK, KIF1A, SPP1, OLR1, KLK8, CYBB, HRH2, TNFRSF1B, UNC5B, FOXRED2, LRRC59, MAMDC2, CAMSAP3, HSPA2, IGSF6, SPRR1B, LPIN2, MAPRE3, HMOX2, SORBS3, DAAM2, TRABD2B, CD5, TXNDC9, RAB11FIP3, SH2D1A, SQLE, P4HTM, GIMAP6, OSMR, CAPZA1, PLEKHH1, TNFRSF9, CORO1A, KCNC4, KRT24, BTNL9, IDO1, FCGR3A, LCP2, SNX20, PLBD1, CBX2, FASLG, CXCL17, IL36G, CXCL9, SLC16A3, JCHAIN, GGA2, GSTO1, KLF9, FPR1, IL21R, MCC, FZD8, HSPA4, AGPAT5, CD80, AKIRIN2, EPHB2, PDIA6, AGFG2, CCNE1, TTC39A, IRX1, TNC, DNMBP, KLK6, MYCN, CIITA, PLA2G3, PGBD5, ABCE1, SOX6, TXNDC17, NRBP2, IRS2, BRD3, PDZD2, DLGAP5, MATN2, LRRC20, CDC20, SLC2A4, MRPL3, MX1, NUPR1, MEFV, SERP1, RNASE1, KRT16, ST6GALNAC1, GGH, PNMA8A, NRG1, BRCA2, ACTN1, GLIPR1, SSBP1, LRRN4CL, CWH43, MUC20, NOCT, HSPE1, TEX35, PDZK1IP1, KRT73, MME, LTF, MXD1, LCN2, CABLES1, LGR5, IL13RA1, KIFC2, ADGRL2, HSPA12A, NGEF, MMP9, CLDN23, CD96, ATP6AP2, KLF15, NCAPG, WFDC12, DBF4, CD38, SKAP1, ARHGAP33, LGR6, CENPE, MPZL1, CDC25A, DDIAS, TREX2, SFXN3, TOMM70, HSPA13, ELF3, RGS20, COL4A5, DENND1B, TFG, MTMR11, UBA6, CD53, RALB, PTPN21, CPA3, SAMHD1, DNASE1L3, DNM1, MYH14, GZMB, TTK, BACH2, PSMA5, NCCRP1, ARHGAP25, NAV3, SLCO2B1, GJC2, GALNT1, PRELID1, ATP6V1G1, CHL1, ARVCF, NTN1, CDKN3, G0S2, CENPN, WDR53, RCSD1, MAPK8IP3, SPRR2A, ATP12A, GPR15, CXCR6, SYK, NLRX1, CBX7, ICAM1, CD3D, IRAK3, CD163, ZBTB16, KANK4, SH3TC2, C3AR1, NOP53, SCARA5, NRIP1, TAOK1, ITGAX, GPRC5C, MPEG1, PITPNM3, SLC45A4, CSTA, SNCA, TMEM86A, ANGPT2, ELOVL7, SMOX, FAM234B, TSLIG3A, TWF1, IL10RA, METTL9, PDCD1, MLKL, TMEM165, UBE2L6, TRAM1, ARLN, LCK, TMEM278, SFRP1, IGF1R, OSTC, CASP4, EFR3B, SH2B3, SYNE2, IVL, PLCXD1, NIPA2, SLPI, FZD2, CKS2, ZNF395, RGS1, SKIL, MREG, SNCAIP, GPC2, BCL2A1, CLDN8, HSD11B1, CMPK2, HS3ST1, SLC13A3, TUBB2A, TLR2, THEMIS, SLC26A4, MAGI1, ADCY6, SLC2A3, CTSL, C6orf62, HM13, PGD, MLXIPL, STEAP1, GNPNAT1, RAB3B, SOX1, GLI3, WEE1, ABCA8, HIGD1A, PHKG1, GABRA4, SLC27A1, SOCS3, COCH, HS3ST3A1, SLC46A2, ARHGEF5, ADGRL3, SEMA3D, ZNF471, SLC7A11, SPIN4, PLEKHG5, YOD1, ASPM, ZNF862, GSTM2, PLIN5, SUCNR1, GAB3, GOLT1B, CCNC, PRODH, IRF7, TSPOAP1, CILP, SLC16A5, CD93, MYOM2, ATP13A4, ENG, IL2RA, PRF1, ERCC6L, SLC43A1, LRP4, TMEM176A, KLHL5, BOC, METRN, TMEM167A, HMGCS1, CYCS, SLC28A3, ALOX15B, SUN1, NAA15, PTPRE, IL33, SLC22A5, NDC80, CTLA4, ARHGEF26, ABCA12, NAMPT, PRKCQ, MSR1, SASH3, FGD3, HLA-DRA, TTLL3, DMD, BID, GAN, AKR1B10, CXCL12, HIF1A, BZW1, SLC6A14, CD14, CLTC, KRT6A, WNK2, GPR4, MAP4K4, ETHE1, WIPF1, SYNGR1, CXCL1, MACO1, ENTPD1, NPTX1, PANX1, BCAR3, STRIP2, CENPP, PRLR, IL1RN, KRT71, NLRC3, CRY2, EPHX2, VCP, CLPX, HDAC5, TMPRSS6, TMEM176B, PLXNB3, RAP2C, CYP1A1, ANXA1, ALDH3A2, IL36A, DDB2, FMO5, AOAH, TMEM8B, PLA2G6, SLC31A1, PHYHIP, ITGB2, RTN4RL1, HSPA5, CALM1, PIGA, SNCG, ZNF250, GPR65, CNTN2, FCGR1A, GK, CD4, ABCD2, IRAK2, FTH1, CFB, SLC22A17, PTGER3, EPPK1, ZNF518B, RAI14, WIF1, PNO1, HK3, CARHSP1, SRPRB, PDCD1LG2, SNX10, GGCT, USP2, KIF20B, CAPZA2, ETS1, JDP2, FAM13C, CCDC71L, PPA1, ADGRL4, MOSPD1, PPARD, STRAP, CERS3, SUB1, IDH1, FGFBP1, TPBG, FGFRL1, METAP1, CELSR1, FXYD3, PDZRN4, FAM117A, SDC4, GBA1, NDNF, PAN2, CDC50B, SERPINA12, SLC16A1, SKOR1, MT4, LEPROTL1, LDHB, PIK3R5, LAMC3, MMP12, HEXB, RDH12, GSTA3, ISM1, GLUL, NFIX, NUDT4, CDHR1, EIF3J, TMED7, RAB10, FBXW11, SLIRP, PARP12, COL4A2, EHF, SMO, ELK3, ANKH, PITPNC1, STUM, CRABP2, XAF1, CCL3, TIPRL, RALGDS, PICALM, MS4A7, CD47, PARP9, RNF11, BATF2, ZNF358, LEPR, TMEM116, SRGN, SLC11A1, KPNA3, S100A8, CA13, RUNX1, SEC61G, ADCY2, TMED5, WASL, SEC23B, PLA2G7, AHNAK2, SOCS1, MAD2L1, PLAT, GABBR1, PPARGC1A, TM9SF3, MFSD1, SMPD3, IDE, RRM2, CDK5R1, CAP1, CGAS, GSTM3, NT5C2, LTB, TNFAIP2, CD209, WFIKKN1, IL17RE, OTUD7A, PRSS27, SYT8, UQCRQ, CDK1, IER3IP1, CCRL2, FAM43A, ZSCAN18, SERPINB7, P2RY13, AIF1, UGCG, EPN2, ABLIM2, ESPN, VMP1, PCP4L1, GBP4, DDR1, TSHZ2, PALM, CD177, CRLF1, TC2N, SEC61B, SLA, TMEM40, ACSBG1, MYCL, TTC9, TIMM8B, TNFSF14, SLC16A9, GAS6, CXCL13, PLGRKT, RAC2, PPP1CB, BMP2K, SOD2, STAT1, CD36, TGM3, SLAMF7, IKZF3, CD247, EFNB2, AFAP1L2, ATP6V1B2, NRTN, CACNB4, PLA2G4E, PSMD14, SLAMF6, PLCXD2, MAPK6, PCSK6, NKG7, EPGN, ARHGAP15, SDR9C7, SOD3, GM2A, MTPN, MRPL47, ABCA7, MST1, CYP2W1, IGFBP5, D2HGDH, COL15A1, GPR183, KIF11, PSMA7, SLC18B1, FOS, GCH1, SPACA6, STAT4, SGSM2, PHLDB1, POLR3G, CRLF2, POLB, ARRDC3, SYPL1, DDX52, USP6NL, PPP4R1, FYB1, DDHD1, SAMD4A, RAB27B, DPYD, UCHL3, PRRC2B, RGMB, FABP5, IFITM1, SNTB1, CST7, SNX6, ABCC3, PCDH18, AGAP2, RND1, C14orf132, CRYAB, ITPR3, SHC1, HS3ST6, HAT1, CCNB1, PAPSS2, IL4I1, SLC43A2, LMAN1, TOP1, DNAJB2, CYTIP, CMYA5, GRIP1, DEFB4A, F2R, SCD, ZFAND5, APOL2, TMEM171, TNNI2, PTPN22, RIPOR3, SLC1A5, ICOS, PPP1R2, PTPRS, ATP6V1A, CNOT6, HYAL4, NT5C3A, SLC16A6, CXCL2, KNL1, CSF2RB, TMEM132C, AQP7, ARHGDIB, TLE2, SELPLG, OSM, CKB, TPPP, CCNA2, CNDP2, CLEC4E, STAT3, PODXL, BTC, SPEG, HIVEP3, KYNU, GALNT6, UBE2E1, SERPINB9, SLC6A2, SLAMF1, SPOPL, TCF7L2, GLI2, GPC3, EFHD2, TRAF3IP3, ARHGEF28, FAM162A, FHOD3, CREG1, STEAP4, NCAM1, CDC42BPG, DKK3, SULT2B1, TNFSF10, KYAT3, LIPG, DUSP1, PRELP, ENDOU, CGNL1, ACACB, SCEL, HELZ2, JADE1, BAK1, LYN, RAP2B, SOX10, PLA2G4D, PSAPL1, HAS3, SLC1A2, MTHFD2, NDUFAB1, GPT, DOCK2, CA9, CCL22, MPZL3, CCR7, ACSF2, MYH11, TPK1, SDHD, EIF4EBP1, EGFL6, MALT1, GSDMA, PSMC4, CCND1, CTSZ, SAMSN1, EVI2B, HRNR, CD274, CMPK1, KRT15, VAV1, PYROXD2, COL16A1, PGLYRP2, FREM2, NCOR2, OSBPL5, PLPP2, TRMT9B, GJB6, EID3, RSAD2, PPP1R16B, SAA1, HERC6, TENM4, DMBX1, JAG2, RASGRP3, FAM169A, LPXN, OASL, CDC50A, ARHGEF40, CEACAM1, ASCC3, COQ8A, CSTB, NSF, PDSS1, SLFN12L, FSCN1, STT3B, MAPK8IP1, IKZF1, TSC22D3, CAMP, FGR, TMPRSS4, IL18RAP, ZNF665, SELENBP1, PSME2, RHOB, DBP, PIK3AP1, PTGIS, ARHGEF10, BMAL2, KPNA2, ACADL, TNNT3, EPSTI1, GUCY1A1, FAM20A, CLDN1, TNNT1, SPIRE1
